Paper: PMC10703894
Gene lists read by software from the paper's tables and supplementary files (Rummagene). Names were converted to human gene symbols, whatever the organism studied; row order is not kept.

Column: 41467_2023_43697_MOESM12_ESM.xlsx-SFig5b-Unnamed_1
Caption: Source Data
Genes (6): LCK, MATN1, MPP2, MPP3, MPP4, NT5C2

Column: 41467_2023_43697_MOESM12_ESM.xlsx-SFig7a-Unnamed_0
Caption: Source Data
Genes (5): MATN1, MPP2, MPP3, MPP4, NT5C2
